Paper: PMC12640667
Source: Rummagene, which extracts columns of genes from supplementary tables. Genes are given as human symbols even where the study used another organism, and not in the table's order.

Column: CMDC-20-e202500507.nxml-Table_3-Enzyme
Genes (7): CYP3A4, CYP2D6, CYP2B6, CYP2C19, CYP2C9, CYP1A2, CYP2C8
